Paper: PMC10104878 (part 79 of 99)
Source: Rummagene, which extracts columns of genes from supplementary tables. Genes are given as human symbols even where the study used another organism, and not in the table's order.

Column: 41419_2023_5788_MOESM3_ESM.txt--Unnamed_656
Caption: on five independent GBM expression datasets for all the human TFs [33] (Supplementary Table **S2**)  Supplementary Table S2
Genes (120): FAM3D C1orf50 PYGO1 SOCS5 SPMIP3 DPPA5 DLEC1 TRIM29 SYNCRIP OPN1SW GSDMC MAGEA3 MUSK SLCO5A1 DGCR6L SYNGR4 TOP3B ZDHHC24 DDX31 EXOC7 DCST1 NKX3-1 FAM186B OPRM1 TAF13 LYZL6 DRC5 UCP3 C10orf67 PRODH2 RPRD2 MLANA CDKN1C RAPSN SLC15A3 NCR2 ATXN3L DPM1 TMCO6 SLC9A2 SLC19A1 UFL1 MEX3D CCSER2 BRD3 CARD10 MBL2 NUDCD3 PRND EIF4A3 RGSL1 BSND ACVR1B TIMP1 PRSS1 TYRP1 NEU1 COL19A1 PVR BCAS4 C4orf17 TRIM62 KLHL22 PPAN C1orf35 BARX2 CPA1 RBSN SERPINB4 DNAAF1 SERPINA7 WLS KLHL42 SPRR1A DERA COPS9 SETD6 ATP2C2 SLC38A7 LYRM1 DCLRE1A CCDC87 MTSS2 STT3A KLK4 ESR2 LTB FSCN2 PARVB SLCO1A2 SPX PMFBP1 PLSCR3 CLEC4E KPLCE PDS5A HRG NR4A1 MUC2 TPSD1 NUFIP1 PRSS36 HDHD5 KLK15 NCKIPSD SBF2 KLF15 KCNV2 CHMP1B DNAH3 NPPB HMGXB3 RRN3 SPIB TCAP DNA2 TRAM2 ZDHHC11 FHAD1 EPHA6

Column: 41419_2023_5788_MOESM3_ESM.txt--Unnamed_657
Caption: on five independent GBM expression datasets for all the human TFs [33] (Supplementary Table **S2**)  Supplementary Table S2
Genes (112): NOS1 PADI4 DDX28 OR2H1 PSME4 LENEP SORBS3 GLYAT TMEM61 TGM1 CCT6A CLDN18 KLHL35 TLR2 ELK4 MCF2L LMTK1 HEATR1 ABO BTN1A1 TMEM214 PDCD4 TMEM11 CHP2 CYP2A6 HUS1 FRMD4B INTS6 TMEM270 TYMS CD19 DGCR8 NKD1 BCORL1 MAP2K7 PNLDC1 TBXA2R ZFP14 F2 MUC3B ZNF335 TXNDC2 ZNF276 PSG3 SMCP CLTCL1 TAF6L ATP4B SBNO2 TEDC2 ADCY10 TSGA13 ZNF239 TMEM132D RBMXL2 INTS9 TRAK1 CDC5L SPINK2 SLC19A3 HTR3B KLRD1 NIN LARGE1 MROH2B VIPR2 DHX29 PNLIP RBX1 SPTBN2 KLK12 VAPA SLAMF1 CPED1 TRIM48 DUSP9 NFASC AVEN SNCG NPEPL1 OSM KCNN1 PCDHGC5 CFAP74 TP53TG5 SMCHD1 ICE1 UPK2 CEACAM19 UBE2N WDR83 RBM8A TBC1D2B TAS1R2 MS4A4A ABCC8 BCL2L15 RNF122 GGT1 B4GALT7 USP34 MUC13 FTCD SH2D1A ARHGEF16 TMEM40 FSHB GKN1 PRR23E ZAP70 ABCB5 CISH

Column: 41419_2023_5788_MOESM3_ESM.txt--Unnamed_658
Caption: on five independent GBM expression datasets for all the human TFs [33] (Supplementary Table **S2**)  Supplementary Table S2
Genes (116): VIPR2 MUC4 SNX32 PPY EIF4G2 SLC26A9 CAMLG DCUN1D2 KLF14 ESR1 CAPZA1 AANAT MUC5B ZPR1 RASL11B NUTM1 POGZ UNC13A RFC3 RAB25 CXCR6 MAN1A2 STN1 SRC STK38 SLC28A3 IL15RA NHERF4 IL23R TRIT1 TPSG1 TPSB2 KCNK13 POU2AF2 CNGA1 BPY2 KLK14 CLDN18 BBS9 RRP1 WNT10B PRXL2C AVPR1A GARNL3 AURKC CACNA1C F11 TSR3 SOX18 DR1 RELCH CABP5 RTEL1 PPP2CB SNX4 C11orf16 NPAT RIPPLY2 ARVCF RGS6 UGT8 LALBA STAP2 TNFSF15 ALAS2 GMPPA WDR55 TLE6 PEX3 OVGP1 EPX B3GNT4 CD7 HGF BBLN DERL2 H2AC4 DEFB132 SPRN SPINK5 ZNF337 ABCA7 KCNH6 SLC5A2 FMO1 MS4A3 RUNX1T1 CPN1 GEMIN7 PLEKHG5 TRIM50 PNOC SERPING1 NUP205 AJAP1 AMZ1 DLGAP2 ITIH4 ADAM20 PSME2 RBM34 TOR4A TMEM92 PATJ GPR31 C1orf159 SLC22A8 CEP68 CHODL RARS1 EGFL7 SPATA31H1 SLC5A9 GNB3 PLS1 GPR4

Column: 41419_2023_5788_MOESM3_ESM.txt--Unnamed_659
Caption: on five independent GBM expression datasets for all the human TFs [33] (Supplementary Table **S2**)  Supplementary Table S2
Genes (115): H3C12 HMX1 VDAC3 FBLN7 C10orf88 LPAR3 IGL MICAL2 CHRNB3 METAP1 OVGP1 CNTFR S1PR4 TNFAIP2 CCL17 PIGV PLSCR3 GNG12 PCMT1 KDM4C SPP2 PUDP RPS6KA5 NOBOX H4C7 RHBG GRK2 KLRC4 MAPK15 GNAT1 TM4SF20 CACNG2 CTLA4 RIPK4 OVOL1 SYT4 PSG4 KMT5C NUDT7 SBNO2 PLXNB2 PTCH1 NELFE GPR32 GSDMB SPDEF TINAGL1 TRPM6 SPAG8 H1-7 DRP2 APOF GMDS SLC38A7 PCDHA2 SIGLEC5 SLC12A5 PTPN7 MS4A6A AVPR1B GNL3L SPATA19 LTB4R EDIL3 RASAL1 NIPAL3 ARHGAP28 CYGB DTNB WDR93 DISP3 COPB1 ACOT9 HOMER3 CALHM1 CDHR5 TCL1A PON1 PRRG2 PNISR PPIL2 EIF2B2 SLC5A4 KLK5 DEFA6 WDR59 CPA5 TXNDC11 CPN2 ALPK1 SLC25A42 SPMIP3 SLC22A2 ROM1 DHX29 PIK3CB MKRN1 TES DCAF8 PAX5 SRD5A2 AFF2 MSL3 GFRA4 RFC5 GCG MGAT3 DKK2 EIF2AK3 CENPO CFAP410 ESR2 TMEM74B PRELID3A CRTC1

Column: 41419_2023_5788_MOESM3_ESM.txt--Unnamed_660
Caption: on five independent GBM expression datasets for all the human TFs [33] (Supplementary Table **S2**)  Supplementary Table S2
Genes (116): LTB4R2 RASGRP4 ZNF460 ADRA1A SLC28A2 TNFAIP3 F2R SPRR1B BET1L C1orf116 WFDC9 SLFNL1 GPR6 TAL1 GPRC5D TNFRSF18 TLE6 RAD51C NCKIPSD ZZEF1 MPZ ZFP36L2 ACTG1 NUP54 VBP1 PTGER3 THSD4 VIP TSPOAP1 PERM1 CPSF1 WDR25 NDUFS4 FUT3 BTN1A1 PRB3 CAPN10 SPATA31G1 SNX6 DCAKD RNF39 RO60 RNF2 PYY WSCD2 IL22 UPF3B PCSK4 RPL6 SPTAN1 SHMT1 ZBP1 EIF2B5 CA7 BNIPL FAXDC2 FGF3 ABCG8 NPC1L1 FABP1 GAS2L2 ADA NCR2 KCNH5 INSL3 SRR SLC22A17 OXT FAM110A SLC39A8 SLC5A5 NXPE1 GPR20 HS6ST1 FOXC2 FIBCD1 DLX4 NDUFB7 MUSK CCL22 CAMK4 EFCC1 TGM6 RAB11FIP1 TNS2 CYP26A1 KLK7 NRIP2 EDA CDKN2B RBM12B CHRNE ERBB3 CSH1 ADGRB1 MED13L BARHL1 CAGE1 IL21R FRMD1 DDHD2 HIVEP3 ZNF133 POU3F1 MOGAT2 SRMS SAMD12 FAM124A P2RY2 CHRNA2 DUSP3 JADE3 TINCR ALS2CL CPQ LRBA

Column: 41419_2023_5788_MOESM3_ESM.txt--Unnamed_661
Caption: on five independent GBM expression datasets for all the human TFs [33] (Supplementary Table **S2**)  Supplementary Table S2
Genes (116): TPSD1 CLDN3 CEACAM19 DHX15 DESI2 NPEPL1 RAX2 PBOV1 S100G LGALS13 TINCR SPN PLA2G1B ZNF440 DST ARMH3 GREB1L MYOF TNS4 GDAP1L1 UBE2E3 DOCK5 PDE12 CHMP1B IGFBP3 LTBP3 RAB3D F12 COMT FUT7 CD248 FCRL2 NKX3-1 MYBPC3 HAS1 IFNA21 GIPR NUDT18 VSNL1 B4GALT6 KNG1 MATN4 SNRNP200 PHF20 TIMM8A AGER SLC6A3 DUS2 ZNF407 FAM178B KRT74 EPHA3 OR52A1 CABP4 C7orf25 CD79B ETF1 FOXP3 PDE11A ACTL8 RPS6 GPRC5D NENF MASP1 NUP107 C10orf62 MED20 ACTRT2 API5 PPP1R14D KDM8 CLDN19 ABHD18 CD247 CARD9 ICA1 TBL1Y EIF2S2 TAF1 SBNO2 MMP16 ALS2CL PCDHGA11 TLCD3B H2BC11 NPM1 SLC26A3 CHP2 P2RX1 FOXP4 IL1RAPL2 SLC34A1 RS1 PRSS3 TMEM94 ESPN TBX2 KDM6A C1QA ARSD PLEKHO2 CACNA1A MS4A2 BMP10 PSG6 BEND7 ZBED5 MAGEA10 MDN1 FKBP11 STAR HFE ABTB2 AKR1E2 CAMKV AMELX

Column: 41419_2023_5788_MOESM3_ESM.txt--Unnamed_662
Caption: on five independent GBM expression datasets for all the human TFs [33] (Supplementary Table **S2**)  Supplementary Table S2
Genes (112): SLC18A2 VARS1 MYH8 CFAP57 PTGIR NKD1 TBX10 ANGPT4 CPN2 SPTBN5 ZNF436 NIBAN2 NCAM1 AQP6 PPY AHSP FIBCD1 SFTPB IFNA8 PDK3 KLHL35 MTMR14 TMEM254 CABYR RIF1 PRDM9 MOGAT3 KLK4 KPNA6 LRRC1 CLTA PELI1 SLC5A1 PIGZ XDH KIAA0513 OPALIN YWHAG RHD TNFRSF9 SULT2B1 UBE2D1 ANKRD60 EMC1 HYAL4 TP53AIP1 IL5 LCMT2 SH2D3A SRPK3 DNM2 PRRX2 GZF1 VWA3B G3BP1 GPRC6A EPPIN KREMEN2 HLA-DRB4 SSX3 KLK5 MORN1 PCDHGA9 OR8B8 CCDC28B ZNF213 CASP5 PPP1R3F CA8 PTPRN2 PRTN3 MPIG6B TNFRSF1A SPATA9 DNAH3 WNT6 SPATA16 PSG3 ZC2HC1A SPART CEP192 TMEM116 FOXN4 PNPLA2 NECTIN4 KCNQ2 MINDY3 DERL2 PLCH2 MYH13 SERPINC1 MTREX USHBP1 OPTC VRK3 SEMA4C RHAG PHLPP1 KCNH6 BPIFA1 EPB41L1 P2RY11 SREK1 MEP1B CCKAR PHOX2A ELK4 GBX1 TRIP6 NUTM1 SACK1H NSL1

Column: 41419_2023_5788_MOESM3_ESM.txt--Unnamed_663
Caption: on five independent GBM expression datasets for all the human TFs [33] (Supplementary Table **S2**)  Supplementary Table S2
Genes (114): LYZL6 PPFIA4 KREMEN2 AGER RAD21 TNFRSF4 TAL2 FERD3L KIF18B CATSPER3 C1orf210 RLN1 SLC5A4 RTL10 DLG2 MYCL CA8 NKAIN3 TBC1D5 LAMB1 CORO7 LRTM1 GRM6 C1QTNF1 GHRHR GRM7 CDA MTMR8 SLC25A47 PAEP CHRNA3 MIER2 TMEM167B SMCR8 SLC30A2 IL38 SH2D6 LHX4 TPSG1 ATP5ME TNNT1 RPAP3 CHRNB4 LCN8 ACSBG2 BBS4 SPATA32 FA2H SLIT1 ATP6V1D EIF2A MNX1 XRCC3 SH3BP1 ADGRB1 USP12 BNIP2 APOL6 CD300A PDZD7 PAPOLB ESRP2 SSTR5 TREML2 MYL11 CABP4 GRP RDX MAP3K10 GPR84 BMX ZBTB24 SPMIP9 OR10H3 MICAL2 NOXRED1 RGS14 IFNA4 METTL1 GABRR2 SLC49A3 MUC3A DRD5 NR6A1 HSF2 ATP6V0A1 GJD2 RUNX1 NPBWR2 SERPINB4 FBXO11 GTF2A1 ZNF556 TASOR2 PRSS22 TRIM49 ANGPT4 DLG3 CPNE6 SLC25A2 RHBDL1 TMEM263 TESPA1 PRKCG SLC45A3 ABCA4 FAABTP SRD5A2 PRDM14 TKTL1 MRNIP GINS3 SPRY4 PCDHA6

Column: 41419_2023_5788_MOESM3_ESM.txt--Unnamed_664
Caption: on five independent GBM expression datasets for all the human TFs [33] (Supplementary Table **S2**)  Supplementary Table S2
Genes (109): PTGIR CACNB1 PRX RUBCN ASAP3 ALPG RNF186 OMP TOP3A KCNC4 FBXO5 PLEKHN1 SYNC MNX1 EEF1G LMBR1L ADPGK MYH14 NEMP1 CLIC4 TCAP RYBP ALPL FAT2 CHRNA6 RNF112 GLUL SHISAL2A SLC5A5 ACTL8 UNC119 HTR3B SFRP4 KRT23 PTGES2 GRK1 GSDMC SPRR1B PLEKHG3 MAPKAPK2 NOX1 PGLYRP4 PAWR NUBPL FHOD3 MR1 HRH4 ARHGAP44 KRTAP4-6 ZNF700 FZD1 PRAME PRLR SPATA31E1 PGLYRP1 TREX2 C16orf78 GAL3ST2 SULT1B1 KRT17 TFAP2B FAM3B SEC14L3 MAP3K9 ADRA2C ZNF771 METTL4 OR2B6 PNLIPRP2 STAT2 CALR3 MYO15A CAMK4 ASB2 C1QB MCF2L ANKRD2 TRADD STAT6 UBE3A ACOX1 TIMM8B HNF1A GALP NRXN3 SPNS3 RBBP6 PSG1 CD84 MYO7A ECPAS ZNF3 ATG12 NDST4 FGF4 CUL7 CRHR1 CCL23 B4GALT1 CCDC17 GNG4 SLC28A3 RECK PER2 LUZP4 PEX16 ACRV1 CPLX2 CEP295

Column: 41419_2023_5788_MOESM3_ESM.txt--Unnamed_665
Caption: on five independent GBM expression datasets for all the human TFs [33] (Supplementary Table **S2**)  Supplementary Table S2
Genes (108): CFB RBMX2 FGF6 C1QC NDRG2 MYO3A LACRT SHBG ACTL7A CACNA1I PDE10A RPL18 PYDC1 GARIN4 SLC35F6 PPP1CC RHBG KRT32 NMUR2 IL1RAPL2 PCK2 TPPP2 KRT37 CTTNBP2 TRERF1 TRIM33 KREMEN2 TLR1 GPD2 SCUBE1 SLC6A13 SHOX CACNA1A GRB10 RBPJL TGM4 DGCR2 CYRIA PIGR RRP1 TCF4 LBP RSBN1 CDH1 RCC1L RHAG SNX1 QRICH2 NOCT SFTPC BMP6 H2BW2 DUSP26 TTYH2 GPBP1 HOXD3 GFRA4 CCT6A RAI1 IL22 SULT1C2 RHEX SLC28A3 GIP TP63 GDF5 NCKIPSD DPEP3 FUT6 OR10H1 WASHC4 GHRH MAOA ETF1 CHIA CACNA1E MTMR10 SCN2B SLC37A4 ACTR6 COPE MAGEC3 TOX CRHR1 WAS AUNIP CACNA1G CBX5 CAMP PAK1IP1 SPTBN4 AVPR2 CYP26A1 CHRNA6 TRMT61A NCR1 ZBTB7A PRAMEF12 SSX1 ADRA1D SCNN1A MTERF2 LARP4 GZMM MRAP HYAL1 TIGIT NLRP13

Column: 41419_2023_5788_MOESM3_ESM.txt--Unnamed_666
Caption: on five independent GBM expression datasets for all the human TFs [33] (Supplementary Table **S2**)  Supplementary Table S2
Genes (110): SIGLEC6 CABP5 NECTIN1 FSTL5 ME1 ADAM19 TRIM10 FAM174C VWA5B2 BLTP1 KRT36 CAMK1G NR6A1 THRSP GML UNC93A TKTL1 UPF3B RABGAP1 FFAR3 LIME1 SMARCA4 ST3GAL4 TYR KRTAP5-8 TRA2B POLL VWA7 PAPPA LRRC27 PKLR ACRV1 CFTR FOXH1 PDGFB ZNF79 FFAR1 PRDM1 PDE4C PTPRH RIC8A CYP21A2 C3AR1 LRP8 CRH SLC24A2 ACTR1B MTUS2 DPYSL4 PCGF6 TCP11 PODXL2 PLSCR3 FN3K COL21A1 IL36A ATF5 MYOD1 AMHR2 GDAP1L1 SPATA32 USH2A DUX1 CACNA1I PAPOLA NOC3L SVEP1 IL25 COL7A1 SLC6A14 LRPPRC RHPN2 GPATCH4 TRIAP1 MFSD12 TIGD7 NOA1 FBXL6 GFRA4 SEC14L4 TTC22 MUC3A LY9 LHX5 CDO1 NIPAL4 PPP4R1 UTP20 TNK1 H2AC15 OR7C2 DRC5 NETO1 CTRC ABCG2 FUBP3 POFUT2 TPM1 NF1 MLN SLC6A2 ADCY10 PTGIR HDAC11 RDH8 ABCG8 SYNGAP1 CDKAL1 DCST2 RIMS1

Column: 41419_2023_5788_MOESM3_ESM.txt--Unnamed_667
Caption: on five independent GBM expression datasets for all the human TFs [33] (Supplementary Table **S2**)  Supplementary Table S2
Genes (111): CACNA1H STAB2 SYN3 NEUROD6 SCAF1 SIRT2 CCR8 TBX6 AXIN2 KRT4 PRR14L MAP3K6 SMARCE1 BMP10 FGF17 RNF39 ILDR1 AQP6 KIR2DL4 KLRG1 CRX MTMR8 PUS7 PRDM14 CLK3 RTBDN SFRP5 KCNQ3 TIMM10 HNRNPA3 SPAST CMKLR1 LARP7 CACNB1 CORO1B DNAJC22 FOXE1 OR1A2 PRSS8 C11orf42 GYPA CARD14 UCN2 BMERB1 CCKBR B9D2 ARHGDIB CLEC4A CACNA2D2 GTSF1L USP19 SYNM SLC9A7 PSMF1 INPP5J LAPTM5 FUBP1 PCP4 TPM2 CHRNA4 S1PR4 TCF4 TP63 YY2 DOCK8 CKS2 OR7C2 PAX3 GRIP1 ST8SIA2 DCST2 ODAM TP53TG5 SLC6A4 CRHR2 RASA3 GKAP1 LBX1 NRIP2 TECTB C7orf33 GRIN1 PRAC1 MAPK8IP2 SLC6A13 MYOM1 APOB DAAM2 OOEP LONRF1 COX6B2 NPEPL1 HMX1 TNNT1 POLR1B RCAN3 ALLC FAM110A CDH9 CEP350 PRF1 SLC6A20 ATP10A IL1RAPL2 ITM2A SIT1 NEU3 PRICKLE3 TNFRSF17 DARS1 CACNB4

Column: 41419_2023_5788_MOESM3_ESM.txt--Unnamed_668
Caption: on five independent GBM expression datasets for all the human TFs [33] (Supplementary Table **S2**)  Supplementary Table S2
Genes (106): SLC12A3 S100G THAP2 EDAR EXOC3L2 CIITA ERRFI1 PSMF1 H2AC15 POLR2A CRYGC DMXL2 SYNGR4 LSS SOCS2 MAPKAPK5 PTPRD MYBPC3 DOCK9 SPX DNAH3 PTPA CD6 TMEM184A SMPDL3B CNGA1 MBD2 TMEM234 RANBP3 GPR21 ZSCAN10 ZNF34 PCDHB12 FZD8 PSMG2 CYP2D6 AKAP7 TNNT2 KLHL20 GRAP2 CAPG THPO TPM4 MICALL2 MYOZ1 U2SURP PHOSPHO1 BMP8A KSR1 SNCG SACK1H TNS1 DNAJB12 SOS2 GP1BA YIPF2 CASKIN1 SLC6A4 ST8SIA4 PRRG1 PARD6G SMC4 CYGB KGD4 PROC INHBC FUS NR2C2 ANK1 STAU1 PAX7 PTGDR C8G KRT6B SRGN KLK10 TEC KRT9 KLC3 DLX6 MROH2B SAG NDOR1 MAGEC1 KCNAB1 LPAR3 RTL6 PRG3 DNM1 MUC3A CCDC70 CARMIL3 RETREG2 GRM4 ST6GALNAC4 TMEM267 HEBP1 FABP6 TEF LENEP GRAMD1B PLA2G2D USHBP1 HFE IL36A RAB3IL1

Column: 41419_2023_5788_MOESM3_ESM.txt--Unnamed_669
Caption: on five independent GBM expression datasets for all the human TFs [33] (Supplementary Table **S2**)  Supplementary Table S2
Genes (105): CIDEA TRIM42 CRHR2 DUSP26 CLDN6 ANKRD31 CYBRD1 RTBDN PAPPA2 PIP4K2A KREMEN2 SPATA31E1 ADAM18 SLC22A2 TXNDC2 GRAP2 PFDN5 MUC17 DRC9 GNMT LIMS2 ADRA1A MPL LRCH4 POLG GUCA2B METTL18 SET GYPA TP53TG5 IL2RG CBX7 TGM4 BARHL1 EHBP1L1 PCDHGC5 SHCBP1L NFATC1 AKAP6 TSNARE1 TAAR5 TNFRSF13C LRTM1 CIROZ DOCK8 LAPTM4B USP19 TERF2 ZNF440 WNT3 ZNF154 DNAH3 IGLL1 CASP6 PROM1 TAS2R3 YARS2 PICALM PGGHG CACNG8 SLC13A2 MAGEC2 KRT81 LRRC43 APOBR DISP3 SMARCC1 CEP44 RPAIN GLUD2 PEG10 MAB21L3 PRKCG SPRR1A ASCL3 C2 TBCD ZNF613 EEF1AKMT2 ANKRD2 ELAVL1 CDS1 RASGRP2 SLC22A6 LHX4 SYT7 PKD1 NCR1 UMOD PCDHB1 TPSD1 FAM107B TEX11 MED20 TMED8 SLC6A5 TPRKB GLP1R RNASE7 PRKCQ GDF5 LIMK2 PAGE5 TMEM270 LRIT1

Column: 41419_2023_5788_MOESM3_ESM.txt--Unnamed_670
Caption: on five independent GBM expression datasets for all the human TFs [33] (Supplementary Table **S2**)  Supplementary Table S2
Genes (112): SIX5 TPO PTPRT NGF HDLBP EXPH5 FAM221B WDFY3 CAPZA1 SLC25A27 LCN2 PCDHGC4 SLC7A4 ITIH4 HSDL1 TACR2 SEMA6B TIAM2 RFPL3 MYH8 GNB3 SLC14A2 TRPV4 WDR93 MUC5AC FKBP5 MEMO1 LGALS3BP ENY2 GUCY2D AFF2 TNNI3 NRAP CNR2 PDK3 GSG1 ACLY TEC AIMP1 TAS2R3 WFDC9 SEC61A1 MAPK8IP3 NOA1 OPRM1 TTC22 CD1B APH1B TTLL10 RTL10 AKR1E2 EPHA8 ADGRB1 CASQ2 SNX19 N4BP2L1 GRM8 TRIM27 TMPRSS15 INSL3 PROS1 DGKE PRKG1 P2RX5 AEBP1 ZZZ3 IGFN1 RARB TAS2R13 RETNLB NR6A1 ZNF479 LCN8 PSG6 XPO1 CROCC CES2 SFTPB MED7 PGM5 MUC3A IL25 PSG3 KRT83 AJAP1 KRT38 LRFN2 GSK3A DTNB TRAF1 PNLIPRP2 SLC43A3 SPRR1B CASZ1 PSG9 SLC7A8 EMC10 TRMT61A SYT8 BCO1 AKAP4 CD28 NCR2 OXT CRHR1 TRPM4 MYO3B GDAP1L1 AKAP7 RAD52 KLF15 KLF12

Column: 41419_2023_5788_MOESM3_ESM.txt--Unnamed_671
Caption: on five independent GBM expression datasets for all the human TFs [33] (Supplementary Table **S2**)  Supplementary Table S2
Genes (111): MTMR7 RBMS3 CDX4 EPN1 DOCK9 UTP15 RETREG2 AKAP1 PAX9 NDST4 ZNF408 ST8SIA2 PCDHB11 DUOXA1 GRIN1 PRSS36 LACRT UXT SPRN SIX3 DGKQ AVL9 CBARP IFNL1 B4GALT1 ZER1 B4GALNT3 ZNF41 EXOG KRT4 CDH8 HNRNPC GATA5 OPRPN CHRNA9 RET SCARF2 NOTCH3 SAG XCR1 PLEKHA8 KLK2 PTBP3 ARHGAP24 FUT7 CDK2 HOXB3 TSPYL4 MTAP SLURP1 ANKRD55 CD1B PRL TUBGCP4 GUCY2F EFR3B HBZ ZNF512 SSTR3 P4HB TNR KCMF1 FAM47C HLA-DOA PSG5 PCDHA3 FZD1 ADGRL4 FAM3C ITGAD TNP2 ZNF764 KRT85 ABRA NCK1 AMER3 KRTAP4-12 CYP2C18 UBE2Z POT1 EHF MAGEB4 ATP5MJ MFAP3 MRPL45 MADCAM1 AMPH CFAP92 SLC9A7 FKBP6 LELP1 GPR52 SNRPA1 PLIN4 ZP4 FTO WDR64 UBA2 SYNGR4 CXCR5 TAS2R9 TTI1 SLC6A7 MYL4 TRABD PILRB EFCC1 CD4 C3 LRRK1 C22orf15

Column: 41419_2023_5788_MOESM3_ESM.txt--Unnamed_672
Caption: on five independent GBM expression datasets for all the human TFs [33] (Supplementary Table **S2**)  Supplementary Table S2
Genes (109): MN1 PDE5A SLC39A5 DHX15 SERPINB2 ABHD16B FUT6 VWA5B2 DNAAF2 MYO7B SLCO1B3 TG DPT EXOSC1 RUNX1 DRD1 SFI1 SUMO1 EXTL3 NYX PTPRR GRIN2D PRDX4 FBXL15 SFTPC MSI1 ATP6AP2 PLG SHH DLG3 OR1A1 MAP1A KRTAP1-3 PSG9 FUT2 PCDHAC1 SSUH2 SLC7A9 BICRA GOLGA6A TPSAB1 ENTPD6 PILRA EPO CAMTA1 SPATA3 STK17A WDR12 GIPR PLA2G4F PDE4C ZNF512 GPR20 EPHB1 BTF3 ZDHHC17 BMPR1B PTPN7 GPX7 GPR132 NLGN2 FAM167B CHRM5 PRSS8 GJD2 UNC45B CLDN19 EFS NENF DSCC1 CASR TYR BCORL1 CLDN17 HTR1A NECTIN1 GRB7 NTNG2 STEAP4 PROP1 CHERP KIR2DL1 P2RX6 ACTRT2 ALPG SLC28A1 APH1B PRKG1 TBX10 C3AR1 RPL3L ARHGAP33 SULT1E1 PRX IGSF9B NLGN3 KLK1 PIK3R4 H2AX ZCCHC9 PSG2 RASSF5 GFOD2 ARMC5 ITGB7 FRS2 NCAPH2 DUOX1 SEC24A

Column: 41419_2023_5788_MOESM3_ESM.txt--Unnamed_673
Caption: on five independent GBM expression datasets for all the human TFs [33] (Supplementary Table **S2**)  Supplementary Table S2
Genes (108): PARP9 SYT15 RUNX2 CCNG2 MUC16 CCL18 PRSS50 CACNG6 CTSG ASPHD1 C11orf71 TAT SPAG11B IQSEC2 LRFN2 THSD7A CHRM4 SLCO5A1 TTR PRPH2 SLC11A1 RBMS3 GNRH2 AFF2 PERM1 TRIB1 PDE11A RNF170 SLC6A5 GRIN2D OTUD7B CCDC57 UCN2 A4GNT TLDC2 RASSF5 GSC MEGF11 NCBP2 CARTPT CD1D KRTAP4-6 KIF1A HCRTR1 ADCY10 TACSTD2 EPHA5 FAM3D ROGDI PRTG CSMD1 KLHL1 ZDHHC11 COBLL1 EXOC3L4 FGF18 AMHR2 ABCG5 COPB2 LCE1B EPN1 KRTAP5-9 SCGB1D2 OR52A1 NSUN7 ADCY1 NLRC4 ASCL1 KLC3 PILRA PLA2G2E NMUR2 NEU3 HEXB PHLDA1 TRADD FBL MCF2 TBX21 EPPK1 IVL FXYD3 TTF2 FASTKD3 RANGRF DNAAF1 DOP1A COMMD5 FASTKD1 MRFAP1L1 LYPD3 SNX13 TRHR GLP2R ANKRD28 TRIP6 MED9 RASGRF1 SMC5 PCDHA6 ELAVL3 HTR6 SCARB1 NR2F6 INSM2 ABHD6 ESR2 CLXN

Column: 41419_2023_5788_MOESM3_ESM.txt--Unnamed_674
Caption: on five independent GBM expression datasets for all the human TFs [33] (Supplementary Table **S2**)  Supplementary Table S2
Genes (106): INPP5J KAT8 GREB1L FEZ1 BCAS1 PKLR CEP63 KCNA2 FERMT3 RAB17 CFAP47 LGALS13 TRIML1 ZNF444 S100A13 PIWIL1 FAM149B1 GREB1 SMYD1 UBXN2B TMCC2 RNF151 TSKU MAPK7 SBF2 MCOLN1 CA6 SH2B1 CYRIA PHLDA2 FARS2 ZMAT4 FIBCD1 TEX11 TXLNB IFNA14 WFDC10A LGALS14 IL32 CHRM2 SPIRE2 KCNH1 SMAD9 SFT2D3 LPA ORMDL2 THPO GJA8 IVD RPL3L DOCK10 SLC17A9 TMEM207 ZNF589 NSMF EVPL KSR1 EMX1 JCAD COL6A1 ARHGEF15 GRM5 AXIN2 BICDL1 CD93 ACRV1 NEUROD4 OR1F1 HTR3B INPP5K CCDC136 CDHR5 FBXO21 LRMDA BRCA1 YBX2 SLC45A2 BCL2 PELP1 CACNA1A CACNG5 PRRG2 CARMIL3 AKAP5 ROPN1L TAB1 GRPR ELOA2 WDR59 SLC23A3 COL13A1 CATSPERG TRPC5 CAPN12 RHO EIF1AY HNRNPLL BCL2A1 HMGA1 FNBP1L SDK2 BMP8A IL11 LZTS1 ENTPD3 PATJ

Column: 41419_2023_5788_MOESM3_ESM.txt--Unnamed_675
Caption: on five independent GBM expression datasets for all the human TFs [33] (Supplementary Table **S2**)  Supplementary Table S2
Genes (113): TCF20 NXF3 RALGPS1 INO80D TNFSF4 MUC3B LGALS4 CYP4B1 RPGRIP1 MYLK3 TNS1 MROH2B TNNT2 MRPL43 EPB41L4B ZNF710 DNAJB12 ESRP2 TSHB H6PD WAPL SPIN2A PPIC GPR135 NIT2 RAX2 ZNF335 MUL1 SMC4 RNF17 TMEFF1 SLC25A19 NMT2 CENPQ IL36A ZNF670 PTGER1 DOCK6 BMP15 GPBAR1 MED27 L1CAM SYDE1 SHH CASP4 RSPO4 CEACAM6 PSD FOXP3 QTMAN EXT2 BPIFB1 B4GALT6 POU5F1B RPN1 C8G PIWIL2 UCP1 DNAAF8 NGB PTN ATP8A1 HFE WNT6 ADAMTS13 DLEC1 MPPE1 PARVB DLX5 CCDC82 NEUROD6 GK2 ISM1 IL9 RTBDN GSC2 SNAI1 GULP1 GPR65 KCNQ4 BCL6B CCDC172 SLC23A3 DAO SMC1B SLC5A4 APOC3 ACKR3 FBXO40 SAG TAPT1 DTNB RNF146 ZSCAN20 BLTP3B CDKN2D MT1G ALAS2 PPFIA3 MATN4 SCNN1A GDF11 MED21 FAM151A CARD9 TRIM10 KIR2DL2 PRRG3 KLRC4 MYO15A CCNI S1PR4 TFAM

Column: 41419_2023_5788_MOESM3_ESM.txt--Unnamed_676
Caption: on five independent GBM expression datasets for all the human TFs [33] (Supplementary Table **S2**)  Supplementary Table S2
Genes (102): SCN7A MGAT4B CYSLTR2 P2RX2 PSG2 TCAF1 MARCKS WNT7B ENPP7 DCT TRPM8 ARHGEF7 L3MBTL1 XRCC6 LPCAT4 SPAG6 ADRA1D PELO CD5L F2 SRSF7 KRT85 PRSS16 PUS7L TONSL CSRNP3 GRIP2 AKAP1 BICDL1 OVOL2 GSTA3 TNFRSF12A MFNG TIAM1 S1PR4 SLC6A2 IFNA21 S100A4 FIBCD1 NEUROD4 GRM5 CCL23 COPS9 CHPF2 ILDR1 LRMDA KCNH1 SNRNP27 KLHL11 SYNGAP1 SPPL2A PRL TCL1A ASIC5 GK2 P2RX6 GPX1 SPATC1 WDR87 LIMK1 GFRA4 FAXC PITX1 RBBP8NL IL17C REM1 MTERF3 STX16 SLTM SLURP1 DZIP3 CHMP2A AQP5 COL14A1 KIR2DS1 POLN ADAM29 TRAPPC9 RHBG SLC30A2 TNR POU5F2 AP2A1 PMPCA GARIN3 FAM216A TRIM31 GPR65 CACYBP VIPR1 NHLH2 MAGEC2 CCNJL TXNL1 GORASP1 DNAJB13 CYTH1 H2BC3 LYRM4 RNF121 TYROBP SCNN1A

Column: 41419_2023_5788_MOESM3_ESM.txt--Unnamed_677
Caption: on five independent GBM expression datasets for all the human TFs [33] (Supplementary Table **S2**)  Supplementary Table S2
Genes (103): TCL1B DDX59 OMP ACTB SPAM1 DAO CD6 MED17 ZFP57 EPHA2 RASL10B THOC2 CPNE7 KCNH1 EML2 HSD17B2 TPSAB1 HUWE1 PEAK1 LRRTM4 LAMA3 WSCD2 CDC73 GABRB2 SUPT3H SCNN1A DLGAP3 QTGAL GSTA1 PURA CCDC7 CST2 PPM1D NEDD9 COXFA4L2 RHBG NECTIN2 TSPO2 MNMIP1 GUK1 ASPG GFRA4 ANK2 RRBP1 ACOT6 CRYBA1 IL17B VWA5B2 OR10C1 CERS6 ADAMTS20 NKX3-1 UBE2D1 TRHR RGS7 NRIP2 CLOCK VCX2 SYCE1 CCL23 KLF14 BPIFB1 F7 ANKAR PIGR PRODH2 XDH SPATA16 GCGR IVD SLC18A1 ERBB2 PAX3 NAA16 S100A8 CLDN18 SLC30A5 PRSS2 UCP2 CA5A NFKB2 KIR2DS5 NT5C NFKBIB AMHR2 DTNBP1 GALNT1 OXCT2 CRHR2 OSBPL1A BTNL2 SRSF1 CRYGN CD8B TAS2R4 MPPED1 SOAT2 WNT9B GLRA2 LTC4S INSL3 ESRP2 PLXDC2

Column: 41419_2023_5788_MOESM3_ESM.txt--Unnamed_678
Caption: on five independent GBM expression datasets for all the human TFs [33] (Supplementary Table **S2**)  Supplementary Table S2
Genes (106): WNT2B TRIM7 WRAP53 EEF1AKMT2 PRPS1L1 FNDC5 GRIP1 JPH2 SPINK2 C16orf82 CYP2F1 N4BP2L2 ASRGL1 KIFC3 AKT3 CMKLR1 LAMA4 KIF25 SLC35C1 NTRK1 NRIP2 SPRR2G TSHB CTSE HTR1A S100A9 C10orf88 KCNC3 POGLUT2 TWF1 S100A5 TCP11 MAGI1 PLCB1 HAO1 GUCA2A NUP37 URB1 F12 RAPGEF2 CELA2A FAM178B GKN1 PKP1 TAPT1 MTSS1 PBOV1 HSDL1 AQP5 MPIG6B RHBDL1 MAS1 AMZ1 TLCD3B MATN1 SFTPB TNS4 EBPL TMEM151B GLE1 TUBAL3 RFX5 GRAP2 CPN1 TEX38 SLC22A8 MAVS ZNRF4 ADCY1 PAK5 MLF1 ATAD3C GML MT1HL1 LCN2 LIMK1 PTGDR TAL1 CCDC172 FBXW4 IDH1 NLRP1 CXCR5 NDUFAF5 BCAT1 SLC22A6 CRYBB2 MORC3 LILRA5 PTMA PHYKPL COL6A1 SCML4 KLHL22 HDAC10 ZNF219 COL14A1 EIF2AK3 MOS CACNA1A EXOC3L2 KCNH5 SEC31A KIR2DS1 SFTPC KRT17

Column: 41419_2023_5788_MOESM3_ESM.txt--Unnamed_679
Caption: on five independent GBM expression datasets for all the human TFs [33] (Supplementary Table **S2**)  Supplementary Table S2
Genes (105): CHST2 PTGER1 ACE GPR78 TTC22 PRRX2 NLRP10 POLG SCTR TKFC INTS15 BBIP1 ARL4C SACK1A C4BPB ZG16 KRT32 TUB CELSR1 ALDH3B2 PLXNB2 TRPM4 POP5 B4GALT4 PDK2 WASHC3 STX7 CST5 GRK2 NOD1 CIAO2A RAD54B LBR MORN1 ZBTB44 CBX2 TCOF1 TBX6 TFDP3 THUMPD1 TMPRSS13 FGFR2 RUNX3 SLC12A9 SGCZ SPHKAP SLC22A2 IL25 SMTNL1 WDCP IDUA MIXL1 CCL18 PPY CD1E ZMIZ2 FFAR3 ZNF324B TEC MARCKS KRTAP4-12 GGPS1 KCND3 PLEKHH3 LDB1 TMEM132C SLC5A2 OR12D2 TRADD VASP C22orf15 NLRP2 CABP2 NUTM1 TRIM48 SEC14L5 MAS1 SIRPB1 REG1A DRD2 SNAPC5 ZNRF4 SPINK4 RBM4B CBFA2T2 ABCC12 RGS9 TRRAP NAPSA RPL7A HSP90AA1 SEMA3F CABP5 G6PC1 PYGO1 PDE8B GUCA2B CACNA1B HAO1 LY9 TCP10L DYDC1 HSPB9 MAST4 RBM4

Column: 41419_2023_5788_MOESM3_ESM.txt--Unnamed_680
Caption: on five independent GBM expression datasets for all the human TFs [33] (Supplementary Table **S2**)  Supplementary Table S2
Genes (103): SLC23A3 NCR2 MEX3A ABCA1 PASD1 IL17B CTTNBP2 RANBP17 ARFGAP3 TEX13B SYT9 OBSCN ADAM22 SFTPC OR3A3 GNAT3 CCL24 CASP8 PTGIS SETD2 GRPR IL36A REXO1 GCSAM OSM CCDC116 TMEM161A SMARCE1 MAP7 CDHR2 SASH1 EPN3 RPAIN KRTAP17-1 TTN CLCN7 NKD1 KHDRBS2 CAMSAP1 SOCS3 ATP10A CCL23 CYP17A1 KRT9 GP1BB ZNF506 VCL PPP1R37 HBE1 DOK3 SMC5 POFUT2 RXFP3 C5orf46 CFAP74 ZNF34 LPIN3 EPB42 SFT2D3 ZBTB11 SLC16A10 ABHD3 GRIK4 TRPM5 SLC6A5 SPINK5 NKX3-1 PAGE4 ZNF432 TREML2 APIP SLC39A6 TEX47 ARHGAP32 PHLDA1 IFNA7 GC KCNH1 NLRP3 PPP1R2C CCL22 EXPH5 LGR5 FKBP8 S100A13 PTPRN2 RNF7 CEP70 OPRL1 DNM2 LARGE1 PRSS8 HTR7 LYPD5 RNF24 MORN1 CNMD UBOX5 AMZ1 CACNA1D AP3B2 ZFP64 CHRM5

Column: 41419_2023_5788_MOESM3_ESM.txt--Unnamed_681
Caption: on five independent GBM expression datasets for all the human TFs [33] (Supplementary Table **S2**)  Supplementary Table S2
Genes (102): RAB25 GRAP ADH6 GJD4 ADAMTS20 CHRM4 CACNA1S PNPLA7 STXBP5L MUC5AC PMEL NXPE4 KSR1 ZDHHC11 MTFR1 GJD2 LEFTY1 RBP4 ATG12 IFNA8 WNT2 ZC3H12A ACY3 SPINT1 RHPN2 LILRA1 ACVR2A KBTBD7 SFTPC GUCA2A TTC36 GARIN5B TUSC2 ERBB3 PRLR ZNF571 PRPH USHBP1 OR7A5 SIGLEC6 NRG1 LRRC8C GKN1 FPR2 LY6G6D PLXNB3 ADRA2B TEX14 NOD1 CLN5 LCN1 ADARB1 DCLK3 VIM SLFN11 UBXN4 GUCY2F CD79B PDZD7 MUC3A RHO CCL21 UTP25 ADGRG4 BCAR1 CDKN2D SRGAP3 MMP26 DES PTH TMPRSS6 ANKMY1 AZI2 MEF2B CA3 CXCL6 REG4 MED27 POU2AF2 CCDC28B VAMP1 UTP6 MYB CAMK4 BPIFA1 ZFAT KRT14 BMP8A ROCK2 PRP4K MYCBPAP MASP2 CMIP TCF3 ARHGAP32 LRRC42 CCL25 SEMG2 C11orf42 MAGEC3 CDC7 ZBTB18

Column: 41419_2023_5788_MOESM3_ESM.txt--Unnamed_682
Caption: on five independent GBM expression datasets for all the human TFs [33] (Supplementary Table **S2**)  Supplementary Table S2
Genes (106): EPS8L1 SETD5 ITFG1 LENEP KLHL7 PHYHIP GPR156 NAPSA CHRNA10 ZFHX2 BMP8A TCL1A C3orf22 BARX1 TFDP3 EXOC6B ISM2 CNR1 USP29 GNAT1 CRTC2 XK FGF21 TASOR2 FSCB SLC6A13 LPO ADAM11 CRHR2 CYP2C9 SPNS3 SLC30A2 CRYBG2 CD8A LDOC1 RNF138 DNAAF8 CD6 CST4 OSGIN1 TBATA CCDC60 KCNK9 PURA MMP11 ABTB2 RBM25 HUS1 CHMP1B MYL1 CDH26 ADO DCTN1 CSRP3 GNRHR EGLN2 BSND ZC3H14 RPIA SAMD14 MTCL3 LAMB4 ILDR1 IDI2 PTPRD NUMB SOCS5 HLA-DOA MYO1G GRB10 PCGF6 IFNA4 CDK15 KCNJ1 NPRL3 CCDC77 FGF5 ITGA6 MFNG BBOX1 PLSCR3 VRK2 MYH7B PTH1R AASDHPPT PLA2G6 RASGRP2 CUZD1 IGLL1 KLK4 SLC12A4 EIF3M TSLP NAALADL1 SPP2 NFKBIL1 WNT5B SMPDL3B COPE CARD10 CWF19L1 FUT7 PDGFB NOS1 ZNF717 EVC

Column: 41419_2023_5788_MOESM3_ESM.txt--Unnamed_683
Caption: on five independent GBM expression datasets for all the human TFs [33] (Supplementary Table **S2**)  Supplementary Table S2
Genes (108): KCNJ11 ATAD1 GEMIN7 SPRR3 RPL26L1 ACP1 CYP2D6 RAB13 XPOT NUP133 FAM194C ARHGAP45 IFNA16 MADCAM1 PATZ1 MYCT1 GIP IFNA7 RB1CC1 KCNA2 FBXO42 LFNG ATP2A1 IKZF4 NTRK3 RTP3 PDE4DIP NOD1 FANCL SLC38A1 SPATA19 ORC5 TSHZ2 ANKRD60 GPX5 LAMC2 HTR3A PSG9 NFKB2 STRA6 TFF2 P2RX1 RPS11 COL27A1 RNF135 ZCCHC14 BSND PTOV1 PRPF39 CD9 USP44 KRT17 MCM8 KLHL18 RHOD ATP12A KCNH6 NEUROD4 CYP4F12 ANKRD24 TTBK2 LPIN3 FXR2 POLR1B BBLN MRPS12 N4BP2L1 TEK TCAF1 PIAS1 PMEL NEURL1 OR2S2 C20orf204 RPL5 TCF3 CAMSAP1 MTMR8 TNFRSF4 IGSF9B MLN GRTP1 ADAM30 TBPL1 LCN1 GCNT3 PIGB ATG13 FOSL2 CFAP45 SLC5A7 CDH20 NOX1 ACAD10 APOBEC3G EXPH5 CTSW INO80D LAT2 DAO GREB1 PRB3 RRP1 HROB HHIPL2 URB2 LRRC45 FZR1

Column: 41419_2023_5788_MOESM3_ESM.txt--Unnamed_684
Caption: on five independent GBM expression datasets for all the human TFs [33] (Supplementary Table **S2**)  Supplementary Table S2
Genes (109): CDKN2B CACNB1 TRIM37 SPP2 GPR32 SACK1E PNISR HVCN1 ANGPTL6 SPTB NOX3 MS4A15 CRYBG2 XBP1 DYRK1A LTBP4 PDPK1 CLINT1 SLN SPATC1 EXOSC5 DPT TAOK3 SLC4A1 KLK4 SRY DNAAF1 CD63 CCDC13 ADAM18 AP3B2 WFDC9 C4orf17 OR5I1 PVALB ATOH8 SNX15 SLC17A4 IL18BP TMEM92 TG DOCK9 PDX1 RIMS3 PUM3 TCF3 PKD1 EIF3H NCOA2 KIF3C ZNF598 SLC66A1 SLC5A5 HLA-A CARMIL2 BPIFB1 IFNA10 SIL1 STARD5 SPATA2 CARD14 CHRNA2 PLGRKT CPN2 SUN5 FAM149B1 ZNF559 XRCC4 LSP1 TSNARE1 CSNK1A1 GULP1 TLX3 STMN4 MUC3A ALDH3B2 AMPD3 ATP4B KLK12 ANXA9 ABO RORC LLGL1 KCNQ3 CNKSR2 MUC13 ANGPT4 EIF3F LGI2 APOC4 SYNGR1 CHD6 NDUFB8 CD248 PZP CYP2C9 RNASET2 ADAMTS12 AGER DLX2 CNPPD1 CD244 EPN1 GFRA3 TSPAN7 RAB6B LONP2 SFTPC SNTG2

Column: 41419_2023_5788_MOESM3_ESM.txt--Unnamed_685
Caption: on five independent GBM expression datasets for all the human TFs [33] (Supplementary Table **S2**)  Supplementary Table S2
Genes (100): LYVE1 EDN2 IMPG1 OXSR1 SNW1 PTH2R PVR CCDC87 CARD14 ADAM7 TNFSF18 FAM222A GABARAPL1 CD8B TEX55 SRA1 HPS3 NDEL1 GHRHR CYP2E1 TRAPPC9 MTHFD1 RNF151 NPBWR2 DNAJC6 RNF148 ICAM1 RRP15 H1-4 GFOD2 IL33R SNRNP27 ROR2 SLC10A2 TBXA2R CBY2 CBR4 YIPF2 SRC AURKC QTGAL ESR2 HR PLD2 SLC6A2 PLEC ETV3 LHX1 SPINT1 MBOAT7 DLGAP2 PHF7 FHIP1A ELANE PDE6A GPR21 NPY2R TAS2R50 TRIM37 PNPLA2 SLC39A2 TEX15 ANXA9 TACR1 DHFR SPPL2C ADAM12 SLC25A28 DDX47 TFAP2B OR51B2 GPRC5B POLR3GL EMX1 TBKBP1 CEP170 PXMP4 PIGF SLITRK6 GREB1L IL1RN GJC2 ST8SIA3 RSU1 CYP2A6 C11orf16 MAGEC2 RANBP6 PRODH2 IL22RA1 RNASET2 WDR87 PIKFYVE MEFV PTTG1IP TGFA APC2 GPR15LG KEL EPS8L3

Column: 41419_2023_5788_MOESM3_ESM.txt--Unnamed_686
Caption: on five independent GBM expression datasets for all the human TFs [33] (Supplementary Table **S2**)  Supplementary Table S2
Genes (102): RPAIN MYBPC3 DNHD1 PSMD4 TBX2 MAN2A1 OR2W1 ZNF460 AMDHD2 ASCL3 TBC1D4 AKT2 SSTR2 STARD5 ADARB1 H1-1 CA12 MATN4 SUPT7L KLK1 DNAH2 STX16 CHL1 GINS3 PSMD12 GCNT3 TFF1 TPST1 SIGLEC6 DKKL1 ARHGAP28 NKX1-1 SCP2D1 PAPOLB RMND5A SACK1H CAMKK1 HMGCR HS3ST1 PYCR3 CSRNP2 PRSS33 SPATA46 SRD5A2 SLC22A8 FAM124A TTC22 SERPINA4 VCF1 POMK DYNLT2 LHX5 BTN2A1 LIM2 CD1B RASAL1 ACSBG2 PIGN ZCCHC10 CRP KRT75 CNNM1 FGF19 ST14 GLYATL1 OXER1 ATP4A MAST2 BTG3 ABCD1 AMMECR1 HSPH1 TGM3 SPRR1A PRPF38A PINK1 SPTB RHPN1 IL21 ULBP3 PRRG2 LFNG SERPINB4 ATXN7L1 ERVW-1 A4GALT SPP2 KEL WFS1 CEACAM3 NFIB ZBED4 PDLIM3 CHRNA3 NPC1L1 EDDM3A SGCB SLC5A9 ANKRD53 SMG6 B3GNT4 FBXO40

Column: 41419_2023_5788_MOESM3_ESM.txt--Unnamed_687
Caption: on five independent GBM expression datasets for all the human TFs [33] (Supplementary Table **S2**)  Supplementary Table S2
Genes (106): TNK2 ODAPH CARD6 SEMA3B ARID4B PLLP RIOX2 FKBP10 SSTR3 CORIN CD244 ZNF280A DNAJC9 CLEC3A CDC42 CTAGE4 TXNDC2 NUFIP1 ELK1 LMAN1L DHRS12 DGCR6L PLIN4 CNTROB F12 KSR1 FCAR UPK3A C1QL1 DNAJC3 TMPRSS2 TMEM252 MCPH1 TANC1 SPRR2G ADRB1 AMN PML WFDC8 RIPK4 MCHR2 NOS1 RNF121 TM6SF2 NXPE4 CCDC42 AKR1C3 DHRS3 GYPE FLYWCH1 ILDR1 SPEM2 ALOXE3 UNC119B CRYBA1 TGM4 ARHGAP44 WEE1 ZNF440 ELMO3 CEMP1 UBE2NL HBZ PHLDA2 EIF3F CCL19 LAPTM5 RBMXL2 ARHGEF7 DOC2A GPR50 PYGO1 KIR2DS4 GRK2 PDE10A SCARB1 ARHGEF16 RBFOX2 PSG3 RP1L1 FERD3L TOMM20 UPF3B E2F4 IL18RAP NPR3 G6PC2 ZNF256 DMAC2L CCNG1 TIGAR CFHR5 ALDOC PRKCZ ZMIZ2 LILRA1 CPNE6 PHF6 TDO2 SART1 ACOD1 PAX4 DIPK1A SLC22A13 GRIN2D MADCAM1
